Gene lists read by software from the paper's tables and supplementary files (Rummagene). Names were converted to human gene symbols, whatever the organism studied; row order is not kept.

Genes (6): MYO5A, KIT, SOX10, TYR, MITF, PAX3
Column: main.nxml--Gene
Caption: heterogeneous disorders that are caused by mutations in at least half a dozen genes (**Table 1**)  Human disease and corresponding animal breed that result from the same gene mutationKITHumans: unknown, some due to mosaic trisomy 13TYRMYO5AKRT 71PAX3Zinc finger transcription factorMITFSOX-10Endothelin-B receptorEndothelin-3

Paper: PMC5555282
